Paper: PMC11279615
Source: Rummagene, which extracts columns of genes from supplementary tables. Genes are given as human symbols even where the study used another organism, and not in the table's order.

Column: nutrients-16-02343.nxml-Table_2-Gene_Symbol
Genes (7): AKT1, GAPDH, IL6, MMP9, PTGS2, STAT3, TP53

Column: nutrients-16-02343.nxml-Table_3-Protein_Name
Genes (6): AKT1, IL6, MMP9, PTGS2, STAT3, TP53
